Paper: PMC5640240 (part 2 of 5)
Source: Rummagene, which extracts columns of genes from supplementary tables. Genes are given as human symbols even where the study used another organism, and not in the table's order.

Column: ppat.1006668.s013.xlsx-MAX_ChIP_shEP400-1-Unnamed_6
Caption: MYCL depletion were significantly enriched for MAX, EP400 and ST chromatin binding (S7A Fig, **S4 Table**)  BETA.MAX ChIP_shEP400-1EP400 ChIP_shEP400-1ST ChIP_shEP400-1Shared Targets_shEP400-1 BETAMAX ChIP_shEP400-2EP400 ChIP_shEP400-2ST ChIP_shEP400-2Shared Targets_shEP400-2 BETAMAX ChIP_shEP400-3EP400 ChIP_shEP400-3ST ChIP_shEP400-3Shared Targets_shEP400-3 BETAMAX ChIP_shMYCLEP400 ChIP_shMYCLST ChIP_shMYCLShared Targets_shMYCL BETABETA4BETA3(XLSX)  Click here for additional data file
Genes (2150): AADAT, AARS1, AARS2, ABCA2, ABCA3, ABCD4, ABCE1, ABHD18, ABL2, ABRAXAS1, ACACA, ACAD9, ACADM, ACADVL, ACAT1, ACAT2, ACBD5, ACBD7, ACIN1, ACLY, ACSF2, ACSL1, ACTB, ACTL6A, ACTL6B, ACTR1A, ACTR2, ACTR3, ACTR6, ACVR2B, ADAM11, ADAM15, ADAM17, ADAR, ADAT3, ADD1, ADD2, ADD3, ADGRA2, ADGRG5, ADH5, ADISSP, ADK, ADM2, ADNP, ADNP2, ADRA2B, ADRA2C, ADSL, AFF4, AFMID, AGFG2, AGPAT1, AGPAT2, AHSA1, AJUBA, AK2, AK4, AKAIN1, AKAP5, AKIP1, AKIRIN1, AKR1A1, ALDH1B1, ALDH2, ALDH3A2, ALDH5A1, ALDH6A1, ALDH7A1, ALG3, ALG8, ALG9, ALKBH2, ALYREF, AMIGO2, AMMECR1L, ANKLE2, ANKRD10, ANKRD17, ANKRD27, ANKRD39, ANKS6, ANO8, ANO9, ANP32A, ANP32B, ANP32E, ANXA7, AP1M2, AP1S1, AP1S3, AP3B1, AP3M1, APEH, APEX1, APLN, APOL2, APP, ARCN1, AREL1, ARG2, ARHGAP19, ARHGAP33, ARHGAP4, ARHGAP9, ARHGDIA, ARHGEF16, ARHGEF19, ARHGEF25, ARID1A, ARID1B, ARK2C, ARL5A, ARL5B, ARMC1, ARNT, ARPC1A, ARPC4, ARPP19, ARRB2, ARV1, ASAP1, ASB1, ASCC3, ASNS, ASPM, ATAD2, ATAT1, ATF5, ATF6B, ATF7, ATIC, ATL3, ATOH1, ATP11A, ATP13A3, ATP1A3, ATP23, ATP2A2, ATP2C1, ATP5F1B, ATP5F1C, ATP5IF1, ATP5MC1, ATP5MC2, ATP5MC3, ATP5ME, ATP5MF, ATP5MK, ATP5PF, ATP6AP1, ATP6V0A2, ATP6V1G1, ATP7A, ATP8B2, ATPAF2, ATXN2L, ATXN7L3, ATXN7L3B, AUP1, AURKA, AURKB, B3GALNT1, B3GALT5, B3GNT4, B4GALNT1, B4GALNT3, B4GALNT4, B4GALT2, B4GALT5, BACH1, BAG1, BAG2, BAZ1A, BAZ1B, BCAP31, BCKDHA, BCKDHB, BCL11A, BCL2, BCL2L2, BCL7C, BCS1L, BDH1, BEND3, BEX2, BEX3, BKGD, BLTP2, BMP2K, BMP7, BMP8A, BMPR1A, BMPR2, BOD1, BOK, BPNT1, BRD8, BRF2, BRIX1, BRSK1, BRSK2, BSPRY, BTBD7, BTD, BTG2, BTN3A2, BUB1, BUB1B, BZW1, C12orf43, C12orf56, C12orf57, C17orf58, C19orf12, C1QBP, C1orf52, C3orf18, C4orf46, C5orf24, C6orf120, C6orf62, C8orf82, CA9, CABLES2, CACNA1D, CACNA2D1, CACNG4, CACYBP, CAD, CADM2, CADM4, CALM1, CALM3, CALR, CALU, CAMK2N2, CANX, CAPN1, CAPN15, CAPRIN1, CAPZA1, CAPZB, CARD10, CARD8, CARM1, CARMIL2, CARS2, CASP2, CBFA2T2, CBFA2T3, CBLL1, CBS, CBX5, CBX6, CC2D1A, CC2D2A, CCDC112, CCDC28B, CCDC47, CCDC85B, CCDC88C, CCL19, CCNA2, CCNB1, CCNB2, CCNE1, CCNF, CCNJ, CCNK, CCNL2, CCNT1, CCT2, CCT3, CCT5, CCT6A, CD151, CD200, CD276, CD63, CD83, CDC123, CDC20, CDC25C, CDC27, CDC42BPG, CDC42SE1, CDC50A, CDC6, CDCA3, CDCA4, CDCA7, CDCA8, CDH20, CDH24, CDIN1, CDK12, CDK16, CDK2, CDK2AP1, CDK4, CDK5RAP2, CDK5RAP3, CDK8, CDS2, CELF3, CELF4, CENPB, CENPF, CENPI, CENPK, CENPN, CENPO, CENPV, CEP104, CEP170, CEP55, CEP57, CEP78, CEP95, CERS6, CFAP298, CFL1, CHAC2, CHAF1B, CHCHD2, CHD7, CHD9, CHDH, CHEK1, CHLSN, CHMP1B, CHMP5, CHRNA3, CHRNA5, CHRNB4, CHTF18, CHTOP, CIMIP2C, CIP2A, CKAP2, CKAP2L, CKAP5, CKB, CKMT1A, CKMT1B, CKS1B, CLASRP, CLDN5, CLDN7, CLEC18C, CLIC1, CLNS1A, CLPP, CNBP, CNNM1, CNOT6, CNOT9, CNPPD1, CNPY1, CNPY2, CNPY3, CNTRL, CNTROB, COA1, COCH, COL18A1, COL9A2, COLGALT1, COMMD9, COMT, COMTD1, COPS5, COQ9, CORO1C, CORO7, COX10, COX15, COX5A, COX5B, COX6A1, COX7A2, COX7B, COX8A, COXFA4, CPAP, CPD, CPE, CPLX1, CPNE1, CPSF1, CPSF3, CRAMP1, CRCP, CRELD2, CRHR1, CRTAC1, CRYZ, CSDE1, CSNK1G2, CSNK2B, CSRP1, CSTF1, CSTF3, CTC1, CTDP1, CTDSP1, CTNNA1, CTNNBIP1, CTPS2, CTR9, CTSH, CTTN, CTXN1, CUEDC2, CUTA, CUX1, CUX2, CWF19L1, CXADR, CYB5D1, CYB5R2, CYBA, CYBC1, CYC1, CYP51A1, CYTH1, DAGLB, DAND5, DAXX, DAZAP1, DBF4B, DBN1, DBNDD1, DCAF11, DCAF13, DCAF16, DCAF5, DCAF7, DCHS1, DCLRE1C, DCPH1, DCTN2, DCTPP1, DCUN1D5, DCXR, DDA1, DDHD1, DDHD2, DDI2, DDIAS, DDR1, DDX19A, DDX39A, DDX3X, DDX3Y, DDX5, DDX51, DDX55, DDX6, DEDD, DENND1B, DENND4B, DENND5A, DENR, DEPDC1B, DERA, DERL2, DESI1, DESI2, DFFA, DGKE, DHCR7, DHPS, DHRS13, DHRS7, DHTKD1, DHX15, DHX33, DHX9, DICER1, DIP2A, DIPK1B, DKC1, DLAT, DLG5, DLL4, DNA2, DNAAF5, DNAJB6, DNAJB9, DNAJC9, DNM1, DNMT3A, DOCK7, DONSON, DPF2, DPM3, DPP3, DPP7, DPP9, DPY19L2, DPY19L3, DPYSL2, DRC3, DSCAM, DSCC1, DSTN, DTD1, DTYMK, DUSP11, DUSP2, DUSP7, DUT, DVL2, DVL3, DYNC1H1, E2F2, E2F3, E2F4, E2F6, E2F8, EBP, EBPL, ECD, ECE2, ECI1, EDRF1, EFNA2, EFS, EHMT1, EHMT2, EI24, EID2, EIF1AD, EIF2B3, EIF2B4, EIF2S3, EIF4E, EIF4EBP1, EIF5, EIF5A, ELAC2, ELAPOR2, ELAVL3, ELK1, ELK4, ELOVL1, ELOVL5, ELOVL7, EMC10, EMC2, EMD, EML3, EMSY, ENDOG, ENO1, ENO2, ENO3, ENOPH1, ENOSF1, ENTR1, ENTREP3, EP400, EPCAM, EPS8L1, ERC2, ERCC6L, ERGIC2, ERH, ERLIN1, ERO1A, ESD, ESPL1, ESRP1, ESRP2, ESYT1, ETF1, ETS2, ETV6, EVL, EXO1, EXOC3L1, EXOC7, EXOSC2, EXOSC8, EXTL2, EYA4, EYS, EZH1, EZH2, F12, FA2H, FABP5, FADS1, FADS2, FAF2, FAM107B, FAM162A, FAM219B, FAM220A, FAM221A, FAM222B, FAM32A, FAM3A, FAM89B, FAM8A1, FANCA, FANCD2, FANCE, FANCG, FANCL, FAR1, FASN, FBL, FBLN7, FBN3, FBXL19, FBXL20, FBXO30, FBXO46, FCGRT, FDPS, FGGY, FHDC1, FHIP1A, FHL2, FHOD1, FIGNL1, FITM1, FKBP1A, FKBP4, FKBP7, FKBP9, FLAD1, FLNA, FLOT1, FLOT2, FLRT1, FLVCR1, FN3K, FNBP4, FNDC10, FNIP2, FOXE1, FOXM1, FOXN2, FOXO4, FOXRED2, FRAT2, FSCN1, FUBP1, FUCA2, FUS, FUT4, FUT9, FXN, FYTTD1, FZD6, FZD9, G2E3, GABARAP, GABRB3, GADD45G, GAL3ST1, GALK2, GALNT11, GALNT13, GALNT7, GANAB, GAPDH, GART, GAS2L1, GAS2L3, GATAD1, GATD3, GCAT, GDI1, GDI2, GEMIN8, GET3, GFM1, GID4, GIGYF1, GINS1, GINS2, GJC1, GK, GLA, GLCE, GLOD4, GMEB1, GMPR2, GMPS, GNB1L, GNB4, GNG4, GNG5, GNG8, GNL3, GNL3L, GNPDA1, GNPNAT1, GOSR1, GOT2, GPANK1, GPATCH8, GPBP1L1, GPC6, GPCPD1, GPD2, GPHN, GPI, GPLD1, GPM6B, GPR137, GPR180, GPR3, GPT2, GPX1, GREB1, GRIN2D, GRK2, GRK5, GRK6, GRM2, GRPEL1, GRPEL2, GRSF1, GSK3A, GSPT1, GSR, GSTO1, GSTP1, GTF2A1, GTF2H3, GTF2I, GTF3C2, GTF3C6, GTPBP2, H1-10, H2AX, H2AZ2, HARS1, HARS2, HAS3, HASPIN, HAUS1, HAUS5, HAUS6, HAX1, HCFC1, HCN3, HDAC1, HDAC2, HDAC4, HDAC6, HDAC9, HDGF, HDHD5, HEBP2, HERPUD2, HES4, HIGD1A, HIGD2A, HILPDA, HINT1, HMGA1, HMGN1, HMGN3, HMGXB4, HMOX2, HNRNPA0, HNRNPA1, HNRNPC, HNRNPDL, HNRNPH1, HNRNPK, HNRNPL, HNRNPR, HNRNPU, HNRNPUL1, HNRNPUL2, HOOK1, HOOK2, HOXA4, HOXC4, HOXC9, HOXD3, HOXD4, HOXD8, HPDL, HPS4, HRAS, HRH3, HSBP1, HSD11B2, HSD17B1, HSD17B10, HSD3B7, HSF4, HSP90AB1, HSP90B1, HSPA5, HSPA8, HSPA9, HSPB1, HSPD1, HSPE1, HYAL2, HYOU1, IAH1, IARS1, ICMT, IDH1, IDH3G, IFIH1, IFIT5, IFRD2, IFT80, IGF1R, IGF2BP3, IGSF9B, IKZF4, IL17RB, ILDR2, ILF2, ILF3, IMPDH1, INCENP, ING4, INHBE, INIP, INO80E, INPP5K, INPPL1, INSM1, INTS10, INTS3, INTS4, IP6K2, IPO5, IPO8, IPO9, IPPK, IQCB1, IQGAP3, IREB2, IRF2, IRF2BP1, IRGQ, IRS1, ISLR2, ISOC2, ISY1, ITGB1, ITGB3BP, ITPRIPL1, IVNS1ABP, JAM3, JMJD6, JPT1, JUN, JUND, KALRN, KANSL1L, KARS1, KCMF1, KCNA3, KCNG2, KCNH8, KCNQ1, KCTD20, KCTD3, KDELR1, KDELR2, KDM1A, KDM2B, KHSRP, KIAA0232, KIAA0586, KIAA1191, KIAA1549, KIF14, KIF15, KIF18B, KIF1C, KIF20A, KIF22, KIF23, KIF26A, KIF2A, KIF2C, KIF5C, KIFC1, KISS1R, KLC1, KLC2, KLHDC3, KLHL15, KLHL21, KLHL24, KMT2E, KNL1, KNTC1, KPNA1, KPNA3, KPNA5, KPNA6, KPNB1, KRABD2, KRI1, KRIT1, KRTCAP2, KYAT3, L2HGDH, L3MBTL4, LAMA5, LAMTOR3, LAPTM4A, LAPTM4B, LARGE2, LARP1, LARP1B, LARP4, LARS1, LBR, LDB1, LDHA, LDHB, LDLR, LENG8, LEPROT, LGALS3BP, LHX2, LIG3, LIMD2, LIMK1, LIMS1, LIN28B, LIN52, LINGO3, LITAF, LIX1L, LLGL2, LMBR1L, LMNB1, LMNB2, LONP1, LOXL1, LOXL3, LPGAT1, LRATD2, LRFN5, LRP10, LRP12, LRP5, LRP6, LRRC3, LRRC40, LRRC41, LRRC45, LRRC47, LRRC59, LRRC8B, LRRC8D, LRRCC1, LSM2, LSM7, LSS, LTAP1, LTN1, LY6G5B, LYPD6, LYPLA1, LYPLA2, LYRM7, LYSMD1, LZTR1, LZTS1, LZTS2, LZTS3, M6PR, MACO1, MACROH2A1, MACROH2A2, MAGOHB, MAGT1, MAL2, MAML1, MAML3, MAN2A2, MANEAL, MANF, MANSC1, MAP1LC3A, MAP1S, MAP3K11, MAP3K14, MAP3K20, MAP3K5, MAP4K2, MAP4K4, MAP7D1, MAP7D2, MAPK13, MAPK3, MAPK6, MAPKAPK5, MAPT, MARCHF1, MARCHF3, MARCKS, MARCKSL1, MARVELD2, MARVELD3, MAST1, MAT2A, MATR3, MAVS, MAZ, MB21D2, MBD6, MBLAC2, MBNL1, MBTD1, MCAT, MCCC2, MCFD2, MCM10, MCM2, MCM4, MCM6, MCM7, MCM8, MCMBP, MCRIP2, MDC1, MDK, MDM2, ME2, MED12, MED16, MED21, MED22, MED24, MEF2D, MELTF, MEMO1, MEN1, MEST, METAP2, METTL16, METTL26, METTL3, METTL4, METTL5, MEX3A, MEX3B, MEX3C, MEX3D, MFNG, MFSD2A, MGAT1, MGAT4B, MGST3, MIB1, MICAL1, MICAL3, MIEF1, MIGA1, MIMS1, MINDY1, MINDY2, MIS18A, MIS18BP1, MKI67, MLF2, MLLT10, MLLT11, MLLT3, MLST8, MMP15, MOB3A, MOCS2, MOGS, MORF4L2, MOV10, MPV17, MPZL1, MRE11, MRI1, MRPL11, MRPL12, MRPL17, MRPL19, MRPL20, MRPL3, MRPL30, MRPL34, MRPL35, MRPL37, MRPL42, MRPL47, MRPL51, MRPS16, MRPS33, MRPS34, MRTFA, MSH6, MSL2, MT1F, MT1X, MT2A, MTA1, MTA2, MTCH1, MTCH2, MTCL2, MTCL3, MTERF4, MTHFD1, MTMR4, MTNAP1, MTPAP, MTR, MTREX, MTRF1L, MVK, MXD1, MXD3, MXD4, MXRA8, MYCL, MYD88, MYL12A, MYL6, MYL6B, MYO15A, MYO19, MYO5A, MYO7A, MZT2B, N4BP2L2, NAA25, NAA38, NAA40, NAA60, NABP2, NACC1, NADK2, NAE1, NAIF1, NAPA, NARF, NAT10, NAT9, NAV1, NBEAL2, NBPF1, NCAPD2, NCAPD3, NCAPG, NCAPG2, NCAPH, NCBP1, NCS1, NDC1, NDC80, NDE1, NDFIP2, NDRG3, NDUFA2, NDUFA6, NDUFAB1, NDUFAF6, NDUFAF8, NDUFB10, NDUFB4, NDUFB8, NDUFS1, NDUFS2, NDUFS5, NDUFV2, NECTIN1, NEK4, NELL2, NEMP1, NET1, NETO2, NEURL1, NFASC, NFIA, NFIB, NFIC, NFXL1, NHP2, NIBAN2, NINL, NIPSNAP1, NIPSNAP2, NIT2, NKAPD1, NLGN2, NLN, NMD3, NME1, NME2, NME3, NME4, NMNAT2, NMRAL1, NMU, NNT, NOL4L, NOLC1, NONO, NOP10, NOTUM, NPAT, NPEPPS, NR2F6, NR4A1, NRBP2, NREP, NRM, NRP1, NSD2, NSMCE4A, NSUN4, NSUN5, NT5C, NTAN1, NTRK1, NUAK1, NUDT14, NUDT3, NUDT5, NUF2, NUMA1, NUP205, NUP210, NUP58, NUP88, NUS1, OAS3, OCIAD2, OCLN, ODC1, OGFOD1, OGT, ORC1, ORC2, ORC6, OS9, OSBP, OSBP2, OSBPL9, OSGEP, OSTM1, OTUB1, OTULINL, OXCT1, OXCT2, OXSR1, P3H4, P4HB, PA2G4, PABIR2, PACSIN2, PAFAH1B2, PAFAH1B3, PAICS, PAK2, PAN3, PANX1, PAQR4, PAQR8, PARK7, PARM1, PARP12, PARP4, PATJ, PATL1, PATZ1, PAX5, PBX2, PC, PCBD2, PCBP1, PCDHGC3, PCLAF, PCNP, PCNX4, PCSK1, PCSK6, PCSK7, PCYT2, PDAP1, PDCD11, PDE9A, PDIA3, PDIA4, PDIA5, PDIA6, PDIK1L, PDK1, PDS5A, PDSS1, PDXDC1, PEG10, PEG3, PET100, PEX5L, PFAS, PFKP, PFN1, PFN2, PGAM1, PGAM5, PGAP6, PGCKA1, PGD, PGK1, PGM1, PGP, PGPEP1, PHACTR4, PHB2, PHC2, PHETA2, PHF10, PHF12, PHF19, PHF20, PHF23, PHF6, PHGDH, PHKB, PHLDB1, PHLPP2, PHTF2, PIAS3, PICALM, PIF1, PIGB, PIGM, PIGW, PIK3C2A, PILRB, PIMREG, PISD, PITPNA, PITPNM2, PKN1, PLA2G12A, PLAUR, PLCB3, PLD2, PLEKHA3, PLEKHA7, PLEKHB2, PLEKHG2, PLEKHG4B, PLEKHO1, PLIN2, PLK1, PLK4, PLP2, PLPP5, PLPP6, PLS1, PLXNA1, PLXNB1, PM20D2, PMAIP1, PMF1, PNPT1, POC1B, PODXL2, POFUT4, POGK, POGLUT1, POLA2, POLD3, POLE, POLE2, POLH, POLR2D, POLR2E, POM121, POM121C, POMK, POP1, POU3F2, POU4F1, POU4F3, PPA1, PPARD, PPAT, PPFIA3, PPHLN1, PPIA, PPIB, PPIL1, PPIP5K1, PPM1B, PPM1L, PPP1R14B, PPP2R2D, PPP2R5D, PPP2R5E, PPP3R1, PPP6R1, PPRC1, PQBP1, PRC1, PRCC, PRDM13, PRDX1, PRDX2, PRDX4, PRDX5, PRELID2, PRELID3A, PRELID3B, PRICKLE3, PRKAG2, PRKAR2A, PRKCSH, PRKD3, PRLR, PRMT1, PRMT2, PRMT3, PRP4K, PRPF19, PRPF4, PRPSAP1, PRR11, PRR12, PRR14, PRR15L, PRRC2A, PRSS8, PSAT1, PSMA1, PSMA2, PSMA3, PSMA4, PSMA5, PSMA6, PSMA7, PSMB2, PSMB3, PSMB6, PSMC3, PSMD11, PSMD2, PSMD5, PSME1, PSME2, PSME3, PSRC1, PTBP1, PTCD3, PTGES2, PTPN9, PTPRF, PTPRK, PTPRS, PUS3, PVR, PWWP2A, PXMP4, PYCR1, QSOX1, QSOX2, QTRT2, R3HDM1, R3HDM4, RAB13, RAB1B, RAB25, RAB29, RAB34, RAB39A, RAB3D, RAB3IP, RAB5A, RAB5B, RAB6A, RAB8A, RAB9A, RAC3, RACGAP1, RAD18, RAD51D, RAD54L, RAN, RASA1, RASD2, RASGRP1, RAVER1, RBBP4, RBBP5, RBBP9, RBFA, RBL1, RBM10, RBM12, RBM14, RBM15B, RBM3, RBM39, RBM4, RBM6, RBMS2, RBMX, RBMXL1, RBX1, RCC1, RCC2, RCOR2, RDH11, RDH13, REC8, RECQL4, RELN, REPIN1, RFC1, RFC2, RFX5, RGS3, RHBDD1, RHBDD3, RHOA, RHOT2, RIMOC1, RIMS2, RIOX1, RIOX2, RNASEH1, RNASEH2A, RNF130, RNF145, RNF146, RNF20, RNF34, RNF44, RO60, RP2, RPF2, RPL22L1, RPP25, RPRD1A, RPS6KA4, RPS6KB2, RRAGC, RREB1, RRM1, RRM2, RRN3, RRP36, RSAD1, RTKN2, RTL8A, RTL8B, RUSC1, RUSC2, RXFP3, S1PR2, SACK1D, SAE1, SALL2, SAMD1, SAMD10, SANBR, SAPCD2, SARNP, SAXO5, SBK1, SCAI, SCAMP5, SCD, SCG3, SCMH1, SCNN1A, SCP2, SCPEP1, SCRIB, SDC1, SDF2L1, SEC23IP, SEC24A, SEC24C, SEC31A, SEC61A1, SEC63, SECTM1, SEH1L, SELENOF, SELENOM, SELENON, SEMA4C, SEMA6D, SENP7, SEPHS2, SEPSECS, SEPTIN11, SEPTIN3, SERF2, SERINC2, SET, SETD1A, SETD3, SETD6, SF1, SF3A3, SF3B1, SF3B4, SFPQ, SFXN1, SFXN2, SFXN4, SGMS1, SH2B3, SH2D2A, SH3BP2, SH3PXD2A, SHD, SHPK, SIAH2, SIGIRR, SIGMAR1, SIK2, SINHCAF, SIRPA, SIX5, SKA3, SKP2, SLC11A2, SLC12A8, SLC16A7, SLC17A5, SLC18B1, SLC19A1, SLC19A2, SLC25A11, SLC25A12, SLC25A13, SLC25A15, SLC25A19, SLC25A23, SLC25A29, SLC25A36, SLC25A40, SLC26A6, SLC27A2, SLC27A4, SLC29A4, SLC2A1, SLC2A4RG, SLC35A4, SLC35B1, SLC35B2, SLC35H1, SLC36A4, SLC37A4, SLC38A5, SLC39A1, SLC39A10, SLC39A6, SLC39A8, SLC43A2, SLC43A3, SLC46A3, SLC49A4, SLC4A2, SLC4A7, SLC5A6, SLC68A1, SLC6A6, SLC75A1, SLC7A6, SLC8A2, SLC9B2, SLCO4A1, SLCO5A1, SLIRP, SLITRK5, SMAD5, SMARCA4, SMARCAD1, SMARCC1, SMARCC2, SMARCD1, SMARCE1, SMPD2, SMPDL3B, SMTN, SNAP23, SNAPC3, SNN, SNRNP200, SNRNP40, SNRNP48, SNRPA, SNRPA1, SNRPB, SNRPD1, SNRPD2, SNRPD3, SNRPF, SNRPG, SNTB2, SNW1, SNX1, SNX10, SNX18, SNX22, SNX4, SOX4, SP4, SPAG5, SPC24, SPCS1, SPCS3, SPHK1, SPIN4, SPINT1, SPOPL, SPPL2A, SPPL2B, SPPL3, SPRYD4, SRC, SRCAP, SRD5A3, SREBF1, SREBF2, SREK1IP1, SRF, SRI, SRPK1, SRPRA, SRRT, SRSF1, SRSF10, SRSF12, SRSF2, SRSF3, SRSF4, SRSF7, SRSF8, SSBP1, SSR2, SSR4, SSRP1, SSU72, ST3GAL1, ST6GALNAC4, ST8SIA3, STARD4, STEAP3, STIP1, STMN2, STRN3, STT3A, STT3B, STX10, STX17, STX2, STXBP3, STXBP4, STYXL1, SULT1A1, SUMF2, SUMO2, SUMO3, SUN2, SUOX, SUSD1, SUV39H2, SYAP1, SYCP2L, SYDE2, SYNCRIP, SYNE2, SYNGR1, SYNJ2BP, SYP, SYPL1, SYT7, TAC3, TAF5, TAF9B, TAGLN2, TAOK2, TAPBP, TARBP1, TARDBP, TASOR, TBC1D1, TBC1D16, TBC1D22A, TBC1D24, TBC1D25, TBC1D2B, TBC1D30, TBC1D9B, TBCC, TBCK, TCEANC2, TCERG1, TCF3, TCF4, TCIRG1, TCOF1, TCP1, TDP1, TDRKH, TELO2, TENT5A, TET1, TEX15, TEX261, TFAP4, TFDP2, TFE3, TFRC, THAP12, THAP7, THBS3, THOC5, THYN1, TIA1, TIAL1, TICRR, TIGD3, TIGD5, TIMCC, TIMM17B, TIMM50, TIMM8B, TIPRL, TK1, TKT, TLCD1, TLCD3B, TM7SF3, TMED10, TMED2, TMED8, TMEM120B, TMEM123, TMEM138, TMEM145, TMEM151B, TMEM165, TMEM178B, TMEM205, TMEM216, TMEM219, TMEM237, TMEM238, TMEM267, TMEM268, TMEM62, TMEM63C, TMEM94, TMEM97, TMEM9B, TMOD2, TMPO, TMSB10, TMTC4, TMUB1, TNFAIP1, TNFAIP2, TNPO3, TNRC6B, TNS3, TOM1L1, TOMM20, TOMM40, TOP6BL, TOPBP1, TOR1A, TOR4A, TP53, TP53INP1, TP53RK, TPGS2, TPI1, TPM3, TPM4, TPMT, TPP2, TPR, TPX2, TRA2A, TRA2B, TRABD, TRAF2, TRAF4, TRAF7, TRAM1, TRIM13, TRIM25, TRIM27, TRIM33, TRIM59, TRIM65, TRIM8, TRIP13, TRIQK, TRIT1, TRMT11, TROAP, TRPA1, TRPM7, TSEN15, TSPAN12, TSPAN14, TSPO, TSR3, TTC13, TTC19, TTC39C, TTC5, TTC7A, TTK, TTLL7, TTYH3, TUB, TUBA1A, TUBA1B, TUBA1C, TUBB, TUBB3, TUBB4B, TUBE1, TUBGCP3, TUBGCP4, TULP3, TXLNA, TXN, TXNDC16, TXNL4A, TYRO3, TYSND1, U2AF2, UBA1, UBA3, UBA6, UBAP2L, UBE2C, UBE2D4, UBE2E3, UBE2G2, UBE2I, UBE2K, UBE2M, UBE2Q2, UBE2S, UBE2T, UBE4A, UBFD1, UBL4A, UBL5, UBP1, UBTF, UCK2, UCKL1, UCP2, UFC1, UFD1, UFSP2, UGDH, UGGT1, UHRF1, ULK1, ULK3, UNC119B, UNC13B, UNC79, UQCC6, UQCRH, UQCRQ, USF2, USP3, USP4, USP43, USP45, UTP14A, UTP18, VAMP4, VASP, VAT1, VEGFB, VGF, VIPAS39, VKORC1, VMA21, VPS13A, VPS26B, VPS35, VPS36, VPS45, VPS51, VPS52, VPS53, VPS72, VRK2, VSTM2B, VWA1, VWA2, WASF2, WDFY1, WDFY2, WDHD1, WDR12, WDR33, WDR6, WDR75, WDR76, WDR77, WDR82, WDTC1, WEE1, WIZ, WSB1, WSB2, WTAP, XBP1, XPO1, XPO5, XPO6, XPOT, XRCC3, XRCC5, XRCC6, XYLB, XYLT2, YIPF3, YWHAQ, YWHAZ, ZBED3, ZBED4, ZBTB1, ZBTB12, ZBTB22, ZBTB39, ZBTB45, ZBTB46, ZBTB7A, ZBTB7B, ZBTB8B, ZBTB9, ZC3H12C, ZC3HAV1, ZC3HAV1L, ZDHHC18, ZDHHC23, ZDHHC9, ZFAND4, ZFP14, ZFP36L2, ZFP62, ZFP91, ZFTA, ZGRF1, ZHX3, ZMYM3, ZMYM4, ZMYND8, ZNF106, ZNF114, ZNF121, ZNF142, ZNF146, ZNF154, ZNF165, ZNF197, ZNF207, ZNF215, ZNF248, ZNF250, ZNF253, ZNF254, ZNF260, ZNF3, ZNF300, ZNF318, ZNF320, ZNF326, ZNF35, ZNF362, ZNF394, ZNF398, ZNF43, ZNF444, ZNF469, ZNF473, ZNF483, ZNF496, ZNF511, ZNF512, ZNF512B, ZNF516, ZNF521, ZNF532, ZNF544, ZNF548, ZNF551, ZNF561, ZNF562, ZNF579, ZNF587, ZNF589, ZNF592, ZNF598, ZNF609, ZNF616, ZNF621, ZNF623, ZNF627, ZNF646, ZNF652, ZNF660, ZNF664, ZNF668, ZNF689, ZNF7, ZNF71, ZNF74, ZNF771, ZNF772, ZNF783, ZNF784, ZNF791, ZNF793, ZNF8, ZNF81, ZNF821, ZPR1, ZSCAN29, ZSWIM4, ZWILCH
